Paper: PMC11632247
Gene lists read by software from the paper's tables and supplementary files (Rummagene). Names were converted to human gene symbols, whatever the organism studied; row order is not kept.

Column: JSP2-7-e70020-s002.xlsx-Table_S3-Data_of_differential_gene
Genes (1242): ABCB6, ABCC4, ABCD1, ACADL, ACAN, ACCS, ACOT1, ACOX1, ACSM3, ACSM6, ACSS2, ACTG2, ACTL6A, ACTMAP, ACTR3, ADAM28, ADAM8, ADAMTS1, ADAMTS2, ADAMTSL4, ADHFE1, ADPGK, AFDN, AGAP1, AGER, AGL, AGPAT2, AHDC1, AHI1, AHNAK2, AIG1, AIM2, AK4, AKIRIN2, AKR1C3, ALDH16A1, ALDH3B2, ALLC, ALPL, AMPD2, ANGPTL2, ANKRD2, ANKRD22, ANKRD30BL, ANLN, ANO10, ANO8, ANP32E, ANPEP, AOC2, AP5B1, APCDD1, APOBR, AR, ARAP1, ARHGAP18, ARHGAP27, ARHGEF1, ARHGEF26, ARHGEF28, ARL11, ARL8A, ARMCX4, ARRB2, ASF1A, ASGR2, ASPH, ATAD3C, ATF1, ATF5, ATG2A, ATG4C, ATP2C2, ATP5ME, ATP6V0B, ATP6V0E1, ATP6V1B1, ATP8A1, ATXN10, ATXN3, AUNIP, AZIN1, AZU1, B3GALT4, B3GNT7, B3GNT8, B3GNT9, B4GALT4, B9D2, BANF2, BASP1, BCAP29, BCL2L10, BCL2L2, BCL3, BCL7A, BEND4, BEND7, BEX2, BLM, BLOC1S3, BMP3, BRI3, BRME1, BSDC1, BTBD3, BTG3, C10orf105, C12orf75, C14orf132, C1QBP, C1R, C1RL, CABLES1, CACNA1E, CACNA1I, CALHM6, CAMKK1, CAMP, CAMSAP3, CANT1, CAPG, CAPN5, CAPS, CAPZB, CARD14, CARS2, CATSPERB, CAVIN1, CAVIN3, CBFA2T2, CC2D2B, CCDC159, CCDC163, CCDC24, CCDC34, CCDC39, CCDC82, CCDC97, CCL19, CCL3, CCL4L2, CCN1, CCNB1, CCNB3, CCNL1, CCR9, CCT2, CCT3, CD109, CD226, CD248, CD38, CD63, CD69, CD70, CD74, CD86, CDC25A, CDC42EP3, CDC42EP5, CDC7, CDS2, CDYL, CEACAM1, CEACAM3, CEACAM4, CEACAM6, CEBPB, CENPQ, CENPT, CEP41, CEP72, CFD, CFH, CFLAR, CHAC2, CHAF1B, CHI3L1, CHRM2, CHRNA10, CHRNB3, CHST2, CHST6, CHSY1, CIC, CILP2, CIMAP1B, CISD1, CISH, CKAP4, CLCN4, CLCNKB, CLDN4, CLDND2, CLEC3B, CLIC3, COBLL1, COCH, COL1A2, COL24A1, COL27A1, COL8A2, COL9A2, COL9A3, COLGALT1, COMMD9, COPE, COPG1, COX15, CPQ, CR1, CREB5, CRTAC1, CRTC2, CRY1, CRYGD, CRYM, CRYZ, CSF2RA, CSMD3, CST3, CTRB2, CTSA, CTSD, CTSG, CUL3, CXCR1, CXCR2, CYP1B1, CYP2D6, CYP3A4, CYP3A43, CYP4F22, CYP4F3, CYP4F8, CYSLTR2, CYTH4, CYTL1, DAP, DBN1, DBNL, DCLRE1A, DDHD2, DDIT4, DEFA3, DEFB1, DEFB136, DENND10, DENND11, DEPDC1B, DGLUCY, DHRS11, DHRSX, DHX15, DICER1, DLGAP4, DLL3, DLX4, DNA2, DNAJB9, DNAL1, DNMT1, DNTTIP2, DOK1, DPM1, DPPA4, DPT, DPY19L3, DTHD1, DTX4, DUSP18, DUSP3, DUSP6, DYNLT1, DZIP1L, DZIP3, E2F5, ECE1, ECM1, EDA, EEF1AKMT1, EFCAB5, EFEMP2, EFHC2, EFL1, EGLN1, EID2B, EIF4E, ELANE, ELL, EMILIN1, EMILIN2, ENPP5, EPHX1, EPHX4, ERGIC1, ERRFI1, ESPL1, ESYT2, ETAA1, ETFA, ETV4, ETV6, EXOC3, EXT1, F5, FABP5, FADS2, FAIM, FAM193B, FAM3C, FAM76B, FAM89B, FANCM, FASLG, FASTKD3, FAU, FBH1, FBXL7, FBXO16, FBXO32, FBXO4, FBXO5, FBXW8, FCGR2B, FCRL5, FGD4, FHL1, FHL3, FHOD1, FLOT1, FLOT2, FLT4, FMNL3, FMO5, FMOD, FNBP1L, FOSB, FOXF1, FPR1, FRAT2, FRMD8, FSTL3, FSTL4, FUT3, FUT4, FUT8, FXN, FXYD1, FXYD6, FZD1, G0S2, GABARAP, GABBR1, GADD45A, GADD45B, GAK, GALK1, GALM, GATA3, GATA6, GBA1, GBP2, GCSAM, GGH, GGTLC2, GHRL, GIT1, GLIPR2, GLRX3, GLT8D2, GLTP, GLUL, GLYATL1, GM2A, GNA11, GNB2, GNE, GNG13, GORAB, GORASP1, GPC6, GPER1, GPLD1, GPM6B, GPNMB, GPR137, GPR149, GPR152, GPR173, GPR27, GPR35, GPR65, GPRASP1, GPRASP3, GPRC5A, GRAMD2B, GRB10, GREM1, GSDMD, GSG1L, GSK3B, GSTA4, GTF2F2, GTF2H5, GTPBP10, GTPBP4, GUSB, GZMM, H2AC15, H2AC21, H2AC6, H2AC7, H2BC11, H2BC12, H2BC14, H2BC3, H2BC9, H3C1, H3C11, H3C12, H3C2, H3C3, H3C4, H3C6, H3C7, H3C8, H4C16, H4C4, HBA2, HBB, HCN3, HEBP2, HEXIM2, HFE, HHIPL1, HIF1AN, HIGD1A, HLA-A, HMBOX1, HMCES, HMGB3, HNRNPLL, HOMER3, HOXA7, HOXA9, HOXC8, HPD, HPGD, HPN, HPS4, HSF2, HSP90B1, HSPA1A, HSPH1, IARS2, ICAM3, IER2, IFI16, IFI35, IFITM2, IFITM3, IFT56, IFT74, IFTAP, IGF1, IGFBP4, IGSF9, IL17C, IL18BP, IL27, IL27RA, IL2RB, IL6, IL6R, INCA1, INHBA, INSC, INSIG1, INTS3, IPO9, IQCN, IQSEC1, IQSEC2, IRAG1, IRF1, IRF6, ITGA5, ITGAX, ITGB3BP, ITGBL1, ITM2C, ITPRIP, ITSN1, JAML, JHY, JUNB, KALRN, KANSL3, KCNH4, KCNJ15, KCNJ2, KCNK5, KCTD1, KCTD12, KCTD6, KDELR1, KDM5A, KDM6B, KHDRBS3, KHK, KIAA0040, KIAA2013, KIF1B, KLF10, KLF3, KLF4, KLF6, KLF7, KLF8, KLHDC7B, KLHDC8B, KLHL21, KLK12, KLK7, KLRB1, KLRF1, KMT5A, KRAS, KREMEN1, KREMEN2, KRR1, KRT34, KRT86, KRTAP10-1, KRTAP10-10, KRTAP5-7, KTN1, LACRT, LAMB2, LAMC1, LAMC3, LCAT, LCE6A, LEPROT, LGALS3BP, LHFPL2, LILRA2, LILRA4, LILRB1, LIMK2, LIPT1, LLGL2, LMAN2, LMNTD2, LMTK2, LOXHD1, LOXL1, LOXL3, LPAR1, LPAR2, LPP, LRG1, LRP1, LRP10, LRRC15, LRRC36, LRRC45, LRRC4B, LRRC58, LRRC8B, LRWD1, LTB4R, LTBP2, LTBR, LYNX1, LYSET, MADCAM1, MAFB, MAGEH1, MAJIN, MAMDC4, MAMSTR, MANBA, MAP2K3, MAP3K11, MAP7D3, MAPK8, MARVELD1, MATCAP1, MBD6, MBOAT7, MBP, MCCC2, MCRIP2, MDH1B, MDM4, MED11, MEDAG, MEFV, MELK, MEOX1, MEPCE, MESD, MEST, METAP1, METRNL, MEX3C, MFSD1, MGRN1, MICA, MICAL1, MICAL3, MIIP, MILR1, MIMS1, MINDY1, MINPP1, MITF, MKKS, MKNK2, MLLT1, MLLT11, MMP24, MMP3, MMP9, MOCS1, MORN1, MORN4, MPIG6B, MPND, MPO, MPZL1, MPZL2, MPZL3, MRPL1, MRPL3, MRPL43, MRPL51, MRPS27, MRPS33, MS4A6A, MSH2, MSRB1, MSRB2, MT1HL1, MTX2, MXD3, MXRA8, MYADM, MYBL1, MYO15B, MYO1D, MZB1, NABP1, NACA2, NADK, NADK2, NAE1, NAGK, NANOG, NANOS2, NANOS3, NAV1, NBPF10, NBPF8, NBPF9, NCF4, NCKAP1, NCR1, NCR3, NDUFS5, NDUFS6, NEIL1, NEK6, NFAM1, NFE2L1, NFIC, NFIL3, NFKB2, NFYC, NGDN, NGRN, NHLH1, NHSL1, NIFK, NIPA1, NIPAL3, NIT1, NLRP1, NLRP12, NLRP2, NLRP3, NMUR1, NOL10, NOL3, NOP58, NOS1AP, NOX1, NPAS3, NPAT, NPC2, NPEPL1, NPTX1, NPW, NQO2, NR1H3, NR6A1, NRBF2, NRCAM, NREP, NRM, NRN1, NT5C3B, NTNG2, NTRK2, NUBP2, NUDCD1, NUDT16, NUP62, NXPH4, OBI1, OCEL1, OCIAD2, ODAD3, OPN4, OR2T1, OR6P1, ORAI3, ORMDL1, OS9, OSBPL1A, OSGEPL1, OSTF1, OTUD3, OTUD7A, P2RY10, P3H1, PAFAH2, PAIP1, PAIP2, PAK6, PALM2AKAP2, PANK1, PAQR8, PAQR9, PARP16, PATE3, PBK, PCNP, PCOLCE2, PCP4L1, PDGFRL, PDLIM7, PDP1, PDP2, PEBP1, PEG10, PER3, PEX5, PFKFB2, PGAM2, PGBD5, PGD, PGGHG, PGLYRP1, PHC2, PHC3, PHF21A, PHLDA1, PHYHIP, PHYKPL, PIAS4, PIK3AP1, PIK3C2G, PIK3CD, PIM3, PINK1, PITPNC1, PIWIL4, PKN1, PLA2G10, PLAAT2, PLAAT3, PLAC8, PLAG1, PLAUR, PLBD1, PLCL1, PLEKHA1, PLEKHA7, PLEKHM1, PLIN2, PLIN3, PLOD1, PLP1, PLPP2, PLS1, PLXDC2, PLXNB3, PML, PNMA8A, PNPLA1, PNPLA4, PNPLA5, POGLUT1, POLE3, POLR2J2, POLR3D, POSTN, POU4F2, PPA1, PPM1F, PPM1L, PPP2CA, PPP2CB, PPP2R2B, PRICKLE3, PRKCD, PRKCH, PRKCZ, PRM3, PRMT9, PRNP, PROCR, PRPF39, PRR14, PRRT4, PRSS23, PRTN3, PSMB9, PSMC6, PSMD14, PSME4, PSPN, PSRC1, PTGES, PTGS1, PTP4A3, PTPRU, PTTG1IP, PUDP, PYHIN1, QPCTL, QRFP, QRICH1, QSOX1, R3HDM4, RAB20, RAB24, RAB31, RABGGTA, RALA, RALGDS, RAP2B, RAPH1, RASD1, RASD2, RASGRP1, RASGRP4, RBFOX2, RDH13, RECK, RENBP, RGL2, RGL3, RGS14, RHOB, RIC8A, RIMKLB, RIN1, RIN3, RIPK3, RLIG1, RMND5B, RNASE2, RNASEK, RNASET2, RNF112, RNF125, RNF135, RNF14, RNF19B, RNF212, RNF24, RPF2, RPL26, RPL35, RPL36AL, RPL39, RPN1, RPS13, RPS21, RPS6KA1, RPS7, RRAGC, RRAS2, RRP12, RRP15, RSPO3, RTL8B, RTN2, RUNX3, RWDD2A, RWDD3, RXRG, S100A1, S100A4, S1PR5, SAC3D1, SACK1H, SAMD3, SAMD4B, SAP25, SAPCD2, SAR1B, SART1, SATB1, SBNO2, SC5D, SCAF1, SCARF1, SCARF2, SCG3, SCIMP, SCRG1, SCUBE1, SCUBE3, SCX, SDF2L1, SECTM1, SELPLG, SEMA4D, SEMA6C, SERINC2, SERPINA5, SERPINB12, SERPINB6, SERPING1, SERTAD3, SETD6, SETMAR, SF3B4, SFSWAP, SFXN5, SGCE, SH2B2, SH2D1A, SH2D4B, SH3BGRL3, SH3BP2, SH3D19, SHC1, SHISA3, SHISAL2A, SHKBP1, SHOX2, SIAH1, SIGLEC7, SIGLEC9, SIX3, SKA3, SKAP1, SKI, SLAIN1, SLAMF6, SLC12A9, SLC15A3, SLC15A4, SLC16A5, SLC22A1, SLC22A15, SLC24A3, SLC25A37, SLC26A6, SLC26A8, SLC29A3, SLC2A14, SLC2A3, SLC2A5, SLC35A2, SLC35B2, SLC38A1, SLC39A1, SLC4A10, SLC4A4, SLC4A8, SLC5A10, SLC5A5, SLC68A1, SLC75A1, SLF2, SLIRP, SLIT3, SLITRK4, SMARCA1, SMARCA5, SMARCD3, SMCO4, SMCR8, SMIM1, SMIM13, SMIM29, SMKR1, SMN2, SMO, SMOC1, SMPDL3B, SMTNL1, SMTNL2, SMYD3, SNU13, SNUPN, SNX11, SNX18, SNX20, SNX27, SOCS3, SORT1, SOX11, SOX4, SPATA22, SPC25, SPDL1, SPECC1, SPI1, SPMIP9, SPP1, SPRED1, SQOR, SRGAP1, SRGAP2C, SRRM2, SSX2IP, ST3GAL3, ST6GAL1, ST6GALNAC1, ST6GALNAC2, STAB1, STAC, STARD10, STARD8, STARD9, STAT3, STAU2, STEAP3, STK35, STK39, STOML1, STX10, SULF2, SVIP, SWT1, SYNC, SYNPO2, TADA1, TAF1D, TAF9B, TARBP1, TBC1D10A, TBC1D10B, TBC1D2, TBC1D8, TBCCD1, TCEAL8, TCF7L2, TCL1A, TCP11L2, TDRP, TECPR2, TENT4B, TET1, TEX11, TEX55, TFAP2E, TFEB, TFR2, TFRC, TGDS, TGFB1, TGFBR3, TGIF2LY, TGOLN2, THEMIS2, TIAL1, TIMD4, TIMM21, TIMM29, TIMP1, TIMP2, TIPARP, TIPE1, TLE3, TLR6, TLR9, TMED7, TMEM115, TMEM119, TMEM121B, TMEM126B, TMEM140, TMEM167B, TMEM175, TMEM177, TMEM190, TMEM230, TMEM25, TMEM263, TMEM33, TMEM51, TMEM88, TMEM8B, TMEM91, TMUB2, TNFAIP6, TNFRSF12A, TNFRSF1A, TNFSF10, TNFSF11, TNFSF14, TNK1, TNNI2, TNNT3, TNS2, TOLLIP, TOMM70, TOP2B, TP53I3, TPBGL, TPD52, TPST1, TPX2, TRAM1, TRAPPC12, TREM1, TREX2, TRIM25, TRIM34, TRIM8, TRIP6, TRPV4, TSHZ3, TSKU, TSPAN13, TSPAN16, TSPAN9, TSPO, TTC19, TUBB2A, TUBB6, TWIST1, TXK, TXNRD1, TYMP, UBA2, UBE2G2, UBE2L6, UBL4A, UBN1, UBQLN4, UBXN11, UBXN8, UCHL1, UCK2, UGDH, ULK1, UMOD, UNC93B1, UNKL, UPP1, UQCRC1, UQCRH, USP21, USP29, VAMP5, VEGFA, VSIR, VSTM2L, WASHC2C, WDFY3, WDR3, WDR70, WDR89, WWP2, XCR1, XKR8, XPO6, YEATS4, YKT6, YTHDF2, ZBED1, ZBTB16, ZBTB26, ZBTB34, ZBTB37, ZBTB7C, ZC3H15, ZDHHC11, ZDHHC18, ZDHHC2, ZEB2, ZFAND3, ZFP36, ZFP82, ZKSCAN7, ZNF106, ZNF124, ZNF134, ZNF135, ZNF184, ZNF197, ZNF202, ZNF229, ZNF256, ZNF285, ZNF286A, ZNF324B, ZNF345, ZNF354B, ZNF358, ZNF501, ZNF540, ZNF571, ZNF595, ZNF596, ZNF600, ZNF613, ZNF667, ZNF687, ZNF787, ZNF799, ZNF84, ZNF875, ZNF92, ZPLD1, ZSCAN30, ZSCAN31, ZSWIM4, ZWILCH, ZXDB, ZYX

Column: JSP2-7-e70020-s002.xlsx-Table_S5-97_common_elements_in_DEGs_and_GeneCard
Genes (93): ACAN, ADAM8, ADAMTS1, AGER, ALPL, ANGPTL2, CANT1, CCL3, CCNB1, CD63, CD74, CEBPB, CHI3L1, CHST6, CHSY1, CLEC3B, COL1A2, COL9A2, COL9A3, COX15, CTSD, CTSG, CXCR1, CXCR2, DAP, DDIT4, DNA2, DPT, EFEMP2, ERRFI1, EXT1, FASLG, FMOD, FXN, GATA3, GORAB, GPC6, GPER1, GSDMD, HPD, HSP90B1, HSPA1A, IGF1, IGFBP4, IL6, IL6R, ITGA5, ITGBL1, KRT86, LTBP2, MAPK8, MBP, MEOX1, MMP3, MMP9, NEIL1, NFKB2, NLRP12, NLRP3, NPTX1, NTRK2, PAK6, PDLIM7, PINK1, PLOD1, POSTN, PSMB9, PTGS1, SHOX2, SIAH1, SIGLEC7, SLC29A3, SLC2A3, SMARCA1, SMIM1, SPP1, STAT3, TGDS, TGFB1, TIMP1, TIMP2, TNFAIP6, TNFRSF12A, TNFRSF1A, TNFSF10, TNFSF11, TRAPPC12, TRPV4, TWIST1, TYMP, UCHL1, VEGFA, WWP2

Column: JSP2-7-e70020-s002.xlsx-Table_S5-66_common_elements_in_WGCNA_and_GeneCard
Genes (58): ACE, AKT1, AQP3, ATXN7, B4GALT7, BCL2L11, BIRC5, BTRC, CANT1, CD74, COMT, CORT, COX10, CRLF1, CSF1, DCT, DES, DPT, ERCC3, GCH1, HSPD1, JUN, KRT7, LTA, MAP1LC3A, MED15, METTL3, MGAT2, MMP19, MMP28, NDUFS4, NES, PAPPA, PEMT, PKD1, POLG, PRDX2, PRPF3, PRPF31, RANBP1, RASSF7, RPL15, RPS16, SDC4, SEZ6L2, SLC25A4, SLC29A3, SLC5A3, SMARCA4, SOD1, SPARC, SSBP1, TFAP2A, TFG, THBS1, TNFSF10, TOE1, TPRKB

Column: JSP2-7-e70020-s002.xlsx-Table_S5-158_ALL_Hub_Gene
Genes (146): ACAN, ACE, ADAM8, ADAMTS1, AGER, AKT1, ALPL, ANGPTL2, AQP3, ATXN7, B4GALT7, BCL2L11, BIRC5, BTRC, CANT1, CCL3, CCNB1, CD63, CD74, CEBPB, CHI3L1, CHST6, CHSY1, CLEC3B, COL1A2, COL9A2, COL9A3, COMT, CORT, COX10, COX15, CRLF1, CSF1, CTSD, CTSG, CXCR1, CXCR2, DAP, DCT, DDIT4, DES, DNA2, DPT, EFEMP2, ERCC3, ERRFI1, EXT1, FASLG, FMOD, FXN, GATA3, GCH1, GORAB, GPC6, GPER1, GSDMD, HPD, HSP90B1, HSPA1A, HSPD1, IGF1, IGFBP4, IL6, IL6R, ITGA5, ITGBL1, JUN, KRT7, KRT86, LTA, LTBP2, MAP1LC3A, MAPK8, MBP, MED15, MEOX1, METTL3, MGAT2, MMP19, MMP28, MMP3, MMP9, NDUFS4, NEIL1, NES, NFKB2, NLRP12, NLRP3, NPTX1, NTRK2, PAK6, PAPPA, PDLIM7, PEMT, PINK1, PKD1, PLOD1, POLG, POSTN, PRDX2, PRPF3, PRPF31, PSMB9, PTGS1, RANBP1, RASSF7, RPL15, RPS16, SDC4, SEZ6L2, SHOX2, SIAH1, SIGLEC7, SLC25A4, SLC29A3, SLC2A3, SLC5A3, SMARCA1, SMARCA4, SMIM1, SOD1, SPARC, SPP1, SSBP1, STAT3, TFAP2A, TFG, TGDS, TGFB1, THBS1, TIMP1, TIMP2, TNFAIP6, TNFRSF12A, TNFRSF1A, TNFSF10, TNFSF11, TOE1, TPRKB, TRAPPC12, TRPV4, TWIST1, TYMP, UCHL1, VEGFA, WWP2

Column: JSP2-7-e70020-s002.xlsx-Table_S6-Module_hub_genes_obtained_by_WGCN_analysis
Genes (1091): AAMP, ABRACL, ACACA, ACADSB, ACE, ACHE, ACOT11, ACOT13, ACSF2, ACSS2, ACTL7A, ACY3, ADAM33, ADH5, ADIPOR1, ADRA1A, ADRB3, AGL, AHDC1, AHSA1, AHSP, AIF1, AK1, AKAP19, AKT1, ALDH16A1, ALDH18A1, ALDOC, ALG2, ALG9, ALKBH2, ALKBH3, ALOXE3, AMN, AMZ2, ANAPC1, ANAPC10, ANKFY1, ANKRD13B, ANKRD33, ANKRD40, ANKRD66, ANKRD9, ANO10, AP3M2, APOBR, AQP3, ARHGEF9, ARL2, ARL2BP, ARSD, ARV1, ASB10, ASIC4, ATF1, ATF4, ATF5, ATG101, ATG2A, ATN1, ATP5F1B, ATP5IF1, ATP5ME, ATP5MK, ATP8A1, ATRN, ATXN7, ATXN7L3B, AUP1, AXL, B3GALNT1, B3GNT6, B4GALT7, BAG6, BATF3, BBS9, BCAP29, BCAS2, BCCIP, BCL2L1, BCL2L11, BCL3, BDH1, BIRC5, BLNK, BMS1, BNIP1, BOD1, BPIFB2, BRD1, BRD9, BTF3L4, BTRC, BUB1, C11orf42, C12orf57, C1QBP, C1orf35, C20orf204, C21orf58, C2CD4C, C2CD5, C8orf58, C9orf50, CABP5, CANT1, CAPG, CARF, CATSPER2, CATSPERG, CAVIN2, CCDC107, CCDC50, CCDC90B, CCDC91, CCDC93, CCL24, CCNA2, CCND2, CCNL2, CCT2, CCT3, CCZ1, CD164L2, CD74, CD80, CD81, CDC23, CDC34, CDK10, CDK5R2, CDK5RAP1, CEACAM18, CEBPD, CEP120, CEP72, CFAP20, CFAP36, CHCHD3, CHCHD5, CHD3, CHFR, CLCN1, CLDN19, CLN5, CLNS1A, CLOCK, CLPP, CLPTM1L, CMPK2, CNFN, COA4, COA5, COA6, COG8, COMMD3, COMMD4, COMMD6, COMT, COPG1, COPRS, COQ10A, COQ5, CORT, COX10, COX14, COX17, COX20, COX6B2, COX6C, COX7A2, COX7C, COXFA4, CREBL2, CREBZF, CRHR2, CRIP1, CRLF1, CRY1, CRYBA4, CSF1, CSK, CTIF, CTNNBL1, CTRB2, CTXN1, CYP17A1, CYP26A1, CYP2B6, DAB1, DAG1, DALRD3, DARS1, DBI, DBNL, DBP, DCAF12, DCAF13, DCT, DCUN1D5, DDOST, DDX27, DDX41, DEGS2, DENND11, DENR, DES, DHPS, DLGAP5, DMWD, DNAJA3, DNAJC17, DNAJC19, DNAJC5G, DNMT1, DOK3, DPAGT1, DPCD, DPM3, DPT, DRAM2, DRP2, DUSP10, DUSP15, DUSP4, DUSP6, DYNLT3, DYRK2, DYRK4, ECE1, ECHDC2, EED, EEF1A1, EEF1AKMT1, EEF1B2, EEF2, EFNA1, EFTUD2, EID2B, EIF2AK2, EIF2B5, EIF4G1, EIF5AL1, ELL, ELOC, ELOF1, EMC3, EMILIN3, ENO1, ENOPH1, ENOSF1, ENOX2, ENTR1, ENY2, EP400, EPHX3, EPSTI1, ERCC3, ERGIC3, ERI3, ETAA1, EVL, EVPL, EXOC1, EXOC2, EXOG, EXOSC5, FAHD2A, FAIM, FAM162A, FAM178B, FAM180A, FAM20C, FAM219A, FAM241B, FAM3C, FANCM, FAU, FBXO10, FBXO17, FH, FIBCD1, FIBP, FIS1, FKBP1B, FKBP8, FLOT1, FLOT2, FOXH1, FOXK1, FURIN, FYRD1, G6PD, GATAD1, GBP5, GCH1, GEMIN8, GFI1B, GHSR, GIMAP7, GINS2, GIPR, GMPR, GNB2, GNE, GNL1, GNL3, GOLGA8A, GOLT1B, GPAA1, GPR119, GPR139, GPR152, GPR25, GPR37L1, GPX2, GSPT1, GTF2H1, GTF3C3, GTPBP3, GTPBP4, GTPBP6, GUSB, GYPA, GYPC, H2AC7, H2BC11, H2BC12, H2BC14, H2BC3, H2BC9, HADH, HAX1, HCK, HCRT, HDAC5, HDGF, HDGFL1, HEXB, HGFAC, HIGD2B, HINT1, HJURP, HLA-DPB1, HMGB4, HMHB1, HNRNPA0, HOXA10, HOXB2, HPRT1, HPS6, HR, HRC, HSD17B14, HSP90AA1, HSPD1, HSPE1, IARS1, ICAM3, ICE2, IER5, IFI35, IFIT3, IFIT5, IFT43, IFT46, IGF2BP2, IGIP, IGSF8, IL17REL, ILKAP, ING5, INHBC, INTS14, IPO5, IPO9, IQCK, IRAK1, IRF2BPL, IRF7, ISG15, ITFG2, JUN, JUNB, KANK3, KANSL3, KBTBD13, KBTBD6, KCNC3, KCNH3, KCNQ3, KCTD2, KIFC3, KLC2, KLC3, KLF1, KLF16, KLHDC2, KLHL21, KLHL22, KLHL33, KPNA3, KRT31, KRT33A, KRT7, KRT73, KRTAP10-10, KRTAP10-12, KRTAP11-1, KRTAP23-1, KRTAP4-12, KRTAP5-10, KRTAP5-2, KRTAP5-4, KTN1, L3MBTL3, LANCL1, LARGE2, LARP1, LCE1C, LCE1D, LGALS12, LGR6, LHB, LHFPL5, LILRA2, LIPE, LIPT1, LMAN2, LONRF3, LPAR2, LRP10, LRRC10, LRRC26, LRRC40, LRRN2, LRWD1, LSM4, LSM5, LSM8, LTA, LTB4R, LTB4R2, LTBR, LY6E, LYNX1, LYSET, MAD1L1, MAD2L2, MAFA, MAFB, MAG, MAGED4B, MAGEF1, MANBAL, MAP1LC3A, MAP1LC3B2, MAP2K5, MAP3K11, MATCAP1, MBIP, MBNL3, MCCC2, MCEE, MCM7, MDFIC, MDK, MED15, MED24, MED7, MED9, MEF2D, MEN1, MESD, METAP2, METTL17, METTL23, METTL26, METTL3, METTL5, MEX3D, MGAT2, MGMT, MGST3, MICAL1, MICU2, MKRN1, MLLT1, MMP19, MMP28, MNAT1, MOAP1, MOCS3, MOG, MPND, MPRIP, MRGPRG, MROH6, MRPL12, MRPL32, MRPL38, MRPL42, MRPL46, MRPL50, MRPS14, MRPS21, MRPS22, MRPS26, MRPS7, MSH2, MSH3, MSH6, MT3, MTA3, MTDH, MTERF3, MTG1, MTO1, MTURN, MTX2, MUC4, MUSK, MVK, MX1, MYEOV, MYL4, MYMK, MYOG, MZB1, MZT2A, NACA2, NAE1, NAGA, NARS2, NAT14, NAXE, NDUFA1, NDUFA5, NDUFA8, NDUFAB1, NDUFAF2, NDUFAF6, NDUFB4, NDUFB7, NDUFS3, NDUFS4, NDUFS5, NEDD1, NEMF, NES, NEUROG3, NFU1, NGDN, NHLH2, NIBAN3, NIFK, NIP7, NIPA1, NKAPL, NKIRAS2, NKX1-2, NOC3L, NOL8, NOP16, NOP53, NOP58, NPAT, NPC2, NPPA, NPRL3, NR1D2, NRBP1, NSMCE1, NSUN2, NT5C, NTHL1, NUCB2, NUDCD2, NUDT10, NUDT17, NUDT8, NUP210, NUP37, NUP62, NUP88, NYX, OARD1, OAS1, OAS2, OASL, OBI1, OCIAD1, OCIAD2, OCSTAMP, OR10A4, OR1J4, OR2AG2, OR51F1, ORAI3, ORC5, ORMDL3, OS9, OSCAR, OSGEPL1, OTOA, OTP, OTUD6A, OXA1L, OXSM, OXT, P2RX2, P2RX3, PACRGL, PALM3, PAN2, PAPPA, PARL, PARP12, PARP16, PARP9, PC, PCNP, PCNX4, PDCD5, PDCD7, PDE4A, PDE4C, PDE4DIP, PDP1, PDPK1, PDSS2, PEBP1, PEF1, PEMT, PFAS, PFDN2, PGAP3, PGD, PGM3, PHAX, PHC2, PHC3, PHETA2, PHF10, PIK3R4, PILRA, PITX3, PIWIL4, PKD1, PKMYT1, PKN1, PLCD3, PLEKHA1, PLPP1, PMM1, PMS2, PNMA5, PNPLA2, POGLUT1, POLG, POLL, POLR2B, POLR2J2, POLR3B, POM121L12, POP5, PORCN, POU3F1, PPA1, PPAN, PPIE, PPIL1, PPP1CA, PPP1R11, PPP1R15A, PPP2R5B, PPP3CB, PPP4R3B, PPY, PRAC2, PRDX2, PRIMA1, PRKAB2, PRKAR2B, PRKCD, PRKCI, PRLHR, PRMT3, PRMT5, PRMT9, PRNP, PRPF3, PRPF31, PRPF39, PRPS1, PRPSAP2, PRR14, PRR21, PRRT1, PSD, PSMC2, PSMC5, PSME4, PSMG1, PSPN, PSTK, PTCD3, PTGES2, PTOV1, PTS, PURA, PUS1, PWP1, QRICH1, QSOX2, R3HDM4, RAB14, RAB1B, RAB28, RAB34, RAB9A, RABEP2, RABGGTA, RABGGTB, RAC2, RAN, RANBP1, RAPGEF3, RAPSN, RARA, RARS2, RASAL3, RASGRP1, RASSF7, RBIS, RBM38, RDH14, REEP1, RET, REX1BD, RFC4, RGL2, RGS12, RGS14, RHBDL1, RIC3, RIC8A, RIDA, RILP, RING1, RMND5B, RNASE1, RNF123, RNF130, RNF167, RNF187, RNF220, RNF41, RNPS1, ROBO3, RP9, RPL10, RPL13, RPL15, RPL18, RPL19, RPL22, RPL24, RPL26, RPL27, RPL30, RPL34, RPL35, RPL36AL, RPL4, RPL41, RPL6, RPL7, RPL9, RPLP1, RPN1, RPP25, RPP30, RPP38, RPS15A, RPS16, RPS18, RPS19, RPS21, RPS25, RPS27, RPS27L, RPS29, RPS3A, RPS6, RPS7, RPS8, RRN3, RSAD1, RTL1, RTN2, RTN3, RTRAF, RUVBL2, RWDD2A, SAMD9L, SAT2, SBDS, SCAF1, SCARA3, SCARB2, SCIMP, SDC4, SDHA, SEC11C, SEC22C, SEC61G, SELENBP1, SELPLG, SEMA4C, SEMA4D, SERPINB6, SESN3, SETD6, SEZ6L2, SF3B5, SFI1, SFPQ, SFR1, SFT2D3, SFXN5, SGF29, SH2B3, SH2D5, SH3BGRL2, SH3TC1, SHCBP1, SHFL, SHISA4, SHPRH, SIGLEC1, SIRT5, SKAP1, SKIC3, SKIC8, SLAIN1, SLAMF9, SLC16A11, SLC17A4, SLC17A7, SLC18A3, SLC22A10, SLC22A17, SLC22A4, SLC25A36, SLC25A4, SLC25A43, SLC25A45, SLC26A11, SLC29A3, SLC35B1, SLC35F6, SLC37A4, SLC3A2, SLC4A1, SLC50A1, SLC5A3, SLC6A16, SLC6A5, SLC75A1, SLF2, SMARCA4, SMARCB1, SMC2, SMG6, SMG8, SMIM26, SMIM29, SMIM35, SMOC1, SMR3A, SNAPC3, SNRNP25, SNRNP27, SNRPB2, SNRPD2, SNRPF, SNRPG, SNU13, SNUPN, SOD1, SPAG8, SPARC, SPATS2L, SPCS1, SPHK1, SPINK7, SPOUT1, SPSB4, SRM, SRP72, SRPRB, SRRD, SRRM1, SRSF11, SSB, SSBP1, ST6GALNAC4, STARD3, STAT1, STK39, STRADB, SUB1, SYCE1, SYNGR4, SYT15, TACR1, TADA1, TAF9, TBATA, TBC1D10C, TBC1D12, TBCA, TBCCD1, TBL3, TBXA2R, TC2N, TCEAL8, TCERG1, TCHP, TCOF1, TCTA, TDRD3, TEFM, TERF1, TFAP2A, TFDP2, TFG, TFR2, TFRC, TGFB1I1, TH, THADA, THAP8, THBS1, THEMIS2, TIMCC, TIMM8B, TIPIN, TLE3, TMEM126A, TMEM128, TMEM147, TMEM18, TMEM218, TMEM242, TMEM263, TMEM40, TMEM42, TMEM63B, TMEM86B, TMEM8B, TMEM94, TMOD1, TMUB2, TNFRSF4, TNFSF10, TNNI1, TNRC6A, TOE1, TOMM5, TOMM7, TOP2B, TOR1B, TOR2A, TPRKB, TRADD, TRIM37, TRMT1, TRMT10C, TRMT112, TRPM5, TSPAN1, TSPYL4, TTC19, TTLL4, TUBGCP5, TULP3, TULP4, TYMS, UAP1, UBA2, UBAP1L, UBE2J2, UBE2Q1, UBE2V2, UBN1, UBXN11, UBXN6, ULK1, UNC50, UNG, UQCC4, UQCRC1, UQCRH, URGCP, USP1, UTF1, UTP11, UTP15, UTP18, VHL, VILL, VPS13A, VPS9D1, VSIR, VWA1, WASHC3, WDCP, WDFY3, WDR18, WDR36, WDR43, WDR54, WDR83, WDR89, WRNIP1, WSCD2, XCR1, XPO6, YKT6, YTHDC1, YTHDF2, ZBP1, ZBTB14, ZBTB3, ZC3H15, ZCCHC10, ZCCHC3, ZCRB1, ZDHHC11, ZDHHC20, ZFP41, ZFP62, ZFP82, ZFP91, ZKSCAN1, ZKSCAN4, ZMYND19, ZNF14, ZNF17, ZNF184, ZNF205, ZNF22, ZNF251, ZNF260, ZNF302, ZNF304, ZNF337, ZNF33A, ZNF347, ZNF383, ZNF418, ZNF446, ZNF529, ZNF571, ZNF574, ZNF578, ZNF581, ZNF607, ZNF621, ZNF624, ZNF629, ZNF638, ZNF644, ZNF671, ZNF721, ZNF728, ZNF738, ZNF765, ZNF777, ZNF816, ZNF830, ZNF84, ZNF843, ZNF85, ZNF875, ZNF92, ZNHIT2, ZW10, ZYX

Column: JSP2-7-e70020-s002.xlsx-Table_S7-Hub_genes_screened_using_Cytoscope
Genes (131): ACAN, ACE, ADAM8, ADAMTS1, AGER, AKT1, ALPL, ANGPTL2, ATXN7, B4GALT7, BCL2L11, BIRC5, BTRC, CANT1, CCL3, CCNB1, CD63, CD74, CEBPB, CHI3L1, CHST6, CHSY1, CLEC3B, COL18A1, COL1A2, COL9A2, COL9A3, COMT, CORT, COX10, COX15, CRLF1, CSF1, CTSD, CTSG, CXCR1, CXCR2, DCT, DDIT4, DES, DNA2, DPT, EFEMP2, ERCC3, ERRFI1, EXT1, FASLG, FMOD, FXN, GATA3, GCH1, GORAB, GPC6, GPER1, GSDMD, HSP90B1, HSPA1A, HSPD1, IGF1, IGFBP4, IL6, IL6R, ITGA5, ITGBL1, JUN, KRT7, KRT86, LTA, LTBP2, MAP1LC3A, MAPK8, MBP, MED15, METTL3, MMP19, MMP28, MMP3, MMP9, NDUFS4, NEIL1, NES, NFKB2, NLRP12, NLRP3, NTRK2, PAK6, PAPPA, PDLIM7, PINK1, PKD1, PLOD1, POLG, POSTN, PRDX2, PRPF3, PRPF31, PSMB9, PTGS1, RANBP1, RPL15, RPS16, SDC4, SIAH1, SIGLEC7, SLC25A4, SLC29A3, SLC2A3, SLC5A3, SMARCA1, SMARCA4, SOD1, SPARC, SPP1, SSBP1, STAT3, TFAP2A, TFG, TGFB1, THBS1, TIMP1, TIMP2, TNFAIP6, TNFRSF12A, TNFRSF1A, TNFSF10, TNFSF11, TRPV4, TWIST1, TYMP, UCHL1, WWP2

Column: JSP2-7-e70020-s002.xlsx-Table_S9-Targets_of_puerarin
Genes (43): ACE2, AGTR1, AKT1, AR, BAX, BCL2, BIRC5, CASP3, CASP8, CASP9, CDKN1B, CDKN2AIP, CHEK2, ESR1, F2R, FAS, GPT, GSK3B, GSTP1, HIF1A, IFNB1, ITGB5, JAK3, LEPR, MAPK9, MMP2, MMP9, NFKBIA, NOS2, NOS3, PDGFA, PLAT, PLIN2, PPARG, PRKCA, PTGS2, RELA, SELP, STAT3, TIMP2, TNF, VCAM1, VEGFA

Column: JSP2-7-e70020-s002.xlsx-Table_S9-31_common_elements_in_Pueraria_and_IVDD
Genes (31): AGTR1, AKT1, AR, BAX, BCL2, BIRC5, CASP3, CASP8, CASP9, CDKN1B, ESR1, FAS, GSK3B, GSTP1, HIF1A, ITGB5, JAK3, LEPR, MMP2, MMP9, NFKBIA, NOS2, NOS3, PDGFA, PLIN2, PPARG, RELA, STAT3, TIMP2, TNF, VEGFA
